Paper: PMC12838722
Gene lists read by software from the paper's tables and supplementary files (Rummagene). Names were converted to human gene symbols, whatever the organism studied; row order is not kept.

Column: biomolecules-16-00127.nxml-Table_1-Gene_Name
Genes (76): ADD2 ADD3 AP2S1 ARGLU1 ARSJ ASPH ATP5F1A BBX BRD3 BRD4 CBLL2 CCNT1 CSNK1G3 CYLC1 DDX55 DEK DLX2 DYRK1A EIF2B5 EIF5B ELL2 EYA1 F12 GATA6 GLUD1 GSN GTF2F1 H1-10 HMGXB4 HRC HRG HSP90B1 HTATSF1 ILF3 KRAS MAFA MAFB MECP2 MED1 MEPCE MESD MICU2 NFRKB NKAP NKD2 NKTR NMT2 NOP56 NR4A3 NUCLEOLIN NUFIP2 OTX1 POU4F2 PPIB PRICKLE3 PSIP1 PSMD7 RBBP5 RBM25 REXO4 RHOBTB2 RPL22 RRM1 SRPK2 SRRM1 STMN1 TAF3 TOP1 TTC27 UPF3B VGLL3 WASL YY1 ZCCHC17 ZIC3 ZRANB2
